Paper: PMC9656116
Source: Rummagene, which extracts columns of genes from supplementary tables. Genes are given as human symbols even where the study used another organism, and not in the table's order.

Column: cells-11-03431.nxml--Whole_Genome_Sequencing_Analyses
Caption: we found a number of them as causative or risk factor for ALS patients (**Table 1**)  List of gene mutations in ALS patient and healthy twinShared Gene MutationsALS2NEK1PRPH2FIG4ELP3SIGMAR1SETXOPTNATXN2TRPM7PFN1SARM1TAF15UNC13ANEFH
Genes (6): ANG, ERBB4, FUS, PRF1, SPG11, TARDBP

Column: cells-11-03431.nxml--Unnamed_2
Genes (15): ALS2, ATXN2, ELP3, FIG4, NEFH, NEK1, OPTN, PFN1, PRPH2, SARM1, SETX, SIGMAR1, TAF15, TRPM7, UNC13A
